Paper: PMC8801634
Gene lists read by software from the paper's tables and supplementary files (Rummagene). Names were converted to human gene symbols, whatever the organism studied; row order is not kept.

Column: sj-txt-5-evb-10.1177_11769343221075014.txt--node1; sj-txt-7-evb-10.1177_11769343221075014.txt--target
Caption: sj-txt-5-evb-10.1177_11769343221075014 – Supplemental material for Screening of Important Markers in Peripheral Blood Mononuclear Cells to Predict Female Osteoporosis Risk Using LASSO Regression Algorithm and SVM Method  Click here for additional data file
Genes (5): AKT1 RNF40 SHMT1 VASH1 ZNF473

Column: sj-txt-5-evb-10.1177_11769343221075014.txt--node2
Genes (235): A1BG AGXT AGXT2 AKT3 ALAS2 ALDH1L1 ALDH1L2 AMT APPL1 AR ARNT ATIC AURKA BCL2L1 BECN1 BRD1 BRPF3 CASP3 CASP9 CAT CAV1 CBLB CCDC88A CCND1 CD28 CD40 CD40LG CD80 CD86 CDC73 CDH1 CDKN1B CHUK CREBBP CTLA4 CTNNB1 CTR9 DAB1 DAO DENND1A DEPTOR DKC1 DLD E2F1 EDNRA EGF EGLN1 EIF4EBP1 EP300 ERBB3 EZH2 FOXO4 FOXO6 FTCD FYN GAB1 GAB2 GAPDH GCSH GNAI1 GNAI2 GNAI3 GNAO1 GNB2 GNB3 GNB4 GNB5 GNG10 GNG11 GNG12 GNG13 GNG2 GNG3 GNG5 GNG8 GNGT1 GNMT GRB14 GSK3A GSK3B H2BC1 H2BC12 H2BC13 H2BC5 HSP90AA1 HSP90AB1 HSPB1 IGF1 IL2 IL2RB IL2RG ING5 INPPL1 INSR IRS1 ITGA2B ITGB4 JAK1 JUN LAMB1 LAMC2 LAMTOR1 LAMTOR2 LAMTOR4 LAMTOR5 LCK LEO1 LNPEP LSM10 LSM11 MAP3K5 MAP3K8 MAPK1 MAPK14 MAPK3 MAPKAP1 MDM2 MEAF6 MEF2A MEF2C MEF2D MKRN1 MST1R MTFMT MTHFD1 MTHFR MTOR MTR MYOD1 NCBP1 NCBP2 NFKB1 NOS2 NOS3 NOTCH1 NOTCH4 OGT PAF1 PAK1 PARVA PDE3B PDGFB PDGFRB PDPK1 PELP1 PFKFB2 PFKL PFKM PHF20 PHLPP1 PI3 PIK3CA PIK3CB PIK3CD PIK3CG PIK3R2 PIK3R3 PIPOX PML PPP2CB PPP2R1A PPP2R1B PPP2R5A PPP2R5B PPP2R5E PRKDC PTEN PTPN1 PTPN11 RAC1 RAF1 RALGDS RARA RARB RB1 RBP1 RHEB RICTOR RPS27A RPS6KB1 RPS6KB2 RPTOR RRAGB RRAGC RRAGD RXRB RXRG S1PR1 S1PR3 SARDH SDS SFN SIRT1 SKIC8 SLC2A4 SMAD3 SMAD4 SMO SNAI1 SNRPD3 SNRPF SNRPG SOD1 SPR SRC SRR STAT3 STAT6 STRN SVBP TCL1B TEP1 TERT THEM4 TNS1 TP53 TRIB3 TRIM28 TSC1 TSC2 TYMS UBB UBE2A UBE2B UBE2D1 UBE2N UBE2U UBE2V1 VHL WAC XIAP YWHAB YWHAE YWHAG YWHAH

Column: sj-xlsx-2-evb-10.1177_11769343221075014.xls-GSE62402-Unnamed_0
Caption: sj-xlsx-2-evb-10.1177_11769343221075014 – Supplemental material for Screening of Important Markers in Peripheral Blood Mononuclear Cells to Predict Female Osteoporosis Risk Using LASSO Regression Algorithm and SVM Method  Click here for additional data file
Genes (254): AAR2 ABCB7 ACLY ACO2 ACOX1 ACTN4 ACTR1A ADAMTS5 ADPGK AGO2 AKT1 ALG2 ANKRD22 ANKRD34B ANXA11 AP1M1 APEX1 ARCN1 ARHGAP19 ARL2BP ASCC1 ASF1B ASPNAT ATF1 ATP5MGL ATPAF2 ATRN BLOC1S2 BLVRB BSG CARHSP1 CCDC43 CCDC6 CCNB1IP1 CD300A CDK16 CETN1 CFD CIDEB CINP CISD1 CLEC4D CNDP2 COLGALT1 COPS7A CPM CREBL2 CRLF3 CS CWC25 CYB561A3 DHPS DMAC2 DNAAF11 DNTTIP1 DPF2 DRG1 E2F4 ECH1 EDEM2 EIF1AD EIF2B1 EIF3G EIF3K EIF3M EMC4 ENOX2 ERAL1 ERGIC3 ERP29 EXT2 FAABTP FAM50A FES FLOT2 FLT3 GHITM GLYR1 GMFG GOLM1 GON7 GRAMD1B GRN GSKIP GTPBP1 HAL HAUS4 HCCS HCN3 HEXA HMBS HOXD13 HSDL2 HSPA5 ICAM3 IDH3A IFT20 IFT52 INKA1 INPPL1 INTS14 JDP2 KCNJ15 KCTD5 KDELR1 LAIR1 LDHA LENEP M6PR MAN2B1 MAP2K1 MAP3K3 MARVELD1 MEFV MFNG MIS12 MLKL MPPE1 MPZL2 MPZL3 MRGBP MRPL40 MRPL51 MTFMT MTMR3 MTMR4 NAPRT NARF NDRG1 NDRG2 NDUFA8 NDUFA9 NDUFAB1 NDUFS3 NETO2 NIPA2 NMT1 NOP10 NSMCE1 NUBP1 OAT OR3A1 OR4A5 OR51A7 OS9 PADI2 PAXBP1 PCSK5 PDGFB PIGS PISD PITPNA PKIG PLD3 PLPPR4 POLDIP2 PPFIBP2 PPP1CC PRKAB1 PRKCSH PRMT5 PRNP PROK2 PRPF4 PRPS2 PRRG4 PSMC4 PSME1 PSME3 PTCRA PTPMT1 PUDP PYCARD RAB35 RAD23A RAE1 RBIS RBM18 REEP4 RELA RNASE6 RNASEH1 RNF111 RNF114 RNF40 RNF41 RPL35 RPL41 RSL1D1 RTN1 SAMM50 SAR1A SASH3 SCGB1D2 SCGB3A2 SCPEP1 SDF2 SEH1L SERPINB8 SH3BP1 SHMT1 SHMT2 SIGLEC7 SLA SLC25A1 SLC25A11 SLFN12 SLPI SPIN1 SPPL2A SPRING1 SRP68 SRPRA ST14 STIP1 STOML2 STX10 SYAP1 TAS2R46 TCFL5 THTPA TIMM21 TINF2 TIRAP TM9SF1 TMED10 TMEM109 TMEM147 TNFRSF10B TNFSF13B TOMM22 TOR1A TOX4 TPD52L2 TRIOBP TRMT5 TSPAN31 UBXN1 USE1 UXT VASH1 VPS11 VPS26B VSTM1 WAS WFDC12 YTHDF1 ZDHHC16 ZNF410 ZNF473 ZNF641 ZNF697 ZNRD2 ZSWIM1

Column: sj-xlsx-8-evb-10.1177_11769343221075014.xlsx-Sheet1-Target
Caption: sj-xlsx-8-evb-10.1177_11769343221075014 – Supplemental material for Screening of Important Markers in Peripheral Blood Mononuclear Cells to Predict Female Osteoporosis Risk Using LASSO Regression Algorithm and SVM Method  Click here for additional data file
Genes (7): AKT1 ANKRD34B RNF40 SH3BP1 SHMT1 VASH1 ZNF473

Column: sj-txt-7-evb-10.1177_11769343221075014.txt--TF
Caption: sj-txt-7-evb-10.1177_11769343221075014 – Supplemental material for Screening of Important Markers in Peripheral Blood Mononuclear Cells to Predict Female Osteoporosis Risk Using LASSO Regression Algorithm and SVM Method  Click here for additional data file
Genes (75): AR BDP1 BRF1 CEBPG E2F6 EBF1 ELF1 EP300 ETV7 FOXA1 FOXC2 FOXO3 FOXO6 GTF2IRD1 HSF1 IKZF1 KDM4A KDM4B KDM4C KLF1 KLF12 KLF13 KLF15 KLF17 KLF3 KLF6 KLF7 MARK1 MARK2 MARK3 MARK4 MAX MAZ MYC NEUROD1 NFKB2 NR2F1 NR2F2 NR3C1 NR3C2 NRF1 OVOL2 PGR PIR PITX3 PRKAA1 PRKAA2 RBPJ RBPJL RFX1 RFX4 RFX6 RFX8 RFXANK RFXAP SMAP2 SOX10 SP1 SP3 SP4 SP5 SP6 SP7 SP8 SP9 STAT1 STAT3 STAT6 TCF12 TFAP4 TRIM21 TRMO USF2 YY1 ZNF274
